Paper: PMC4222187
Gene lists read by software from the paper's tables and supplementary files (Rummagene). Names were converted to human gene symbols, whatever the organism studied; row order is not kept.

Column: v1.xml-Table_3-Rat_1
Genes (6): ATP5PF F2 F3 F5 F7 F8
